Paper: PMC11987159
Source: Rummagene, which extracts columns of genes from supplementary tables. Genes are given as human symbols even where the study used another organism, and not in the table's order.

Column: jitc-13-4-s001.pdf-0-up_in_post-therapy_samples
Genes (25): APOBEC3H, ARHGAP10, BFSP1, CD70, CDKN2A, CTSW, DOCK5, DPY19L1, FDFT1, HIVEP3, HLA-B, ITGAM, LGALS1, MOSPD3, NEU4, OASL, PARD6G, RGS9, RIBC2, RORB, SMC4, SOX5, SP140, TBX20, ZNF683

Column: jitc-13-4-s001.pdf-0-down_in_post-therapy_samples
Genes (26): ANKRD55, C19orf81, CCR10, CELSR1, DBNDD1, DSC1, DYNC2LI1, EBF4, EPB41L5, GRB10, HIVEP2, ITGA6, LCN10, LTBP3, MAML2, MEIKIN, MPP1, MRC2, NRCAM, PRAG1, RAPGEF4, SARDH, SSTR3, TGFA, THNSL2, ZNF667

Column: jitc-13-4-s001.pdf-1-GNAI1
Genes (31): ADGRA3, ADTRP, AKR1C1, ALDH7A1, C14orf132, CCDC110, CDK5R1, CELA1, CTDSPL, DACT1, GNG7, GPA33, IGF1R, IQCK, KCNIP4, LAMC3, MARCHF1, MMP11, MMP28, MS4A1, NOG, NUPR2, PBX1, PRRT1, RGL1, SPATA32, TPCN1, TSHZ2, WNK3, ZNF223, ZSCAN23

Column: jitc-13-4-s001.pdf-2-NMNAT3
Genes (26): ACTN1, ADD2, AJAP1, B4GALNT4, CALCB, CAMKK1, CEBPE, CNNM1, DPYSL4, EDAR, JCHAIN, KLHL29, KRT73, MAN1C1, RGS18, SDK1, SFRP5, SGCD, SH3BGRL2, SLC7A8, SPMIP6, STAP1, TMEM272, TMIGD2, TP53TG3D, WDR31
